Source: Rummagene, which extracts columns of genes from supplementary tables. Genes are given as human symbols even where the study used another organism, and not in the table's order.

Genes (77): ABCG1, ACSL6, ALDH5A1, ALPL, BAG1, BTF3, C9orf40, CD74, CLIC1, DCUN1D1, DHRS13, DMTN, DNAJA4, DYSF, EIF1B, EIF2AK1, EPB41, FAM117A, FBXO7, FGFR1OP2, FLCN, GOLPH3L, GUCD1, GUK1, GYPC, HBM, HDGF, HEMGN, HK1, HP, ISCU, KAT2B, LTA4H, MARK3, MICAL2, MRC2, NARF, NFE2, NFIX, OAZ1, ODAD4, PA2G4, PINK1, PIP4K2A, POC1B, PRDX2, PRDX5, PRDX6, PSMD4, RAB24, RAB6A, RAP1GAP, RNF123, RPL30, RPS29, S100A9, SEC62, SLC4A1, SNCA, SNX3, ST13, STOM, TBC1D22B, TESC, TMCC2, TMEM200B, TNS1, TPGS2, TPM1, UBAP1, UBE2H, UBE2J1, UBXN6, VCF1, VNN2, WNK1, XPO7
Column: elife-40538-supp4.xlsx-Sheet1-Unnamed_6
Caption: ±s.d.=3.91 ± 26.9 and 1–173 (mean ±s.d.=9.43 ± 34.1) correlation QTLs, respectively (Figure 4; **Supplementary file 4**)  Significant correlation QTL in NESDA

Genes (99): ADIPOR1, AHSP, ANK1, ARHGEF12, ATP5F1E, BCL6, BLVRB, BPGM, C9orf78, CA1, CD48, CDKN2D, CHPT1, CLIC1, COG1, CYSTM1, DCAF12, DCAF6, DNAJB2, E2F2, EIF1B, EIF2AK1, ELOB, EMC3, EPB42, FAU, FBXO9, FECH, FGFR1OP2, FIS1, FOXO3, GABARAPL2, GATA2, GLRX5, GMPR, GSPT1, GUK1, GYPB, HAGH, HBD, HBM, IFIT1B, IGF2BP2, KANK2, LGALS3, MARK3, MIMS2, MKRN1, MXI1, MYL4, MYL6, OAZ1, ODC1, OPTN, PITHD1, PLBD1, PLEK2, POLR1D, PPBP, RAP1GAP, RBM38, REXO2, RIOK3, RNF10, RNF11, RPIA, RPL27, RPL30, SELENBP1, SELENOK, SESN3, SIAH2, SLC14A1, SLC25A37, SLC4A1, SLC6A8, SNCA, SNX3, SPTB, SRRD, STRADB, TENT5C, TMOD1, TNS1, TRAK2, TSPAN5, UBB, UBE2H, UBXN6, USP12, VCF1, VNN2, VPS29, VTI1B, WDR26, WDR45, XPO7, YBX3, YOD1
Column: elife-40538-supp4.xlsx-Sheet1-Unnamed_7
Caption: ±s.d.=3.91 ± 26.9 and 1–173 (mean ±s.d.=9.43 ± 34.1) correlation QTLs, respectively (Figure 4; **Supplementary file 4**)  Significant correlation QTL in NESDA

Paper: PMC6400502
